Paper: PMC7801745
Gene lists read by software from the paper's tables and supplementary files (Rummagene). Names were converted to human gene symbols, whatever the organism studied; row order is not kept.

Column: 41598_2020_Article_79803.nxml--Gene_name
Caption: resulting in low efficiency of mating of the bait and prey libraries (Supplemental Table S**1**)  Identified ZIKV E protein domain III interacting proteins from yeast two-hybrid assayANLNANK3ARHGDIBATP1B1ATP1B3CACYBPCEP192CHORDC1COPS5CTBP2DNAJB1HSPA5KIAA1755MACF1PGM1POLR2BRSL24D1SRSF11SYNE1ZNF251ZNF350
Genes (21): HSPA5 ARHGDIB PGM1 KIAA1755 ZNF350 SRSF11 ANK3 RSL24D1 ATP1B3 ATP1B1 CTBP2 SYNE1 ANLN COPS5 MACF1 POLR2B ZNF251 CEP192 CACYBP CHORDC1 DNAJB1
